Paper: PMC13812481
Gene lists read by software from the paper's tables and supplementary files (Rummagene). Names were converted to human gene symbols, whatever the organism studied; row order is not kept.

Column: 41522_2026_1129_MOESM1_ESM.pdf-7-Symbol
Genes (16): AKR1E2, CPSF3, DCAF12, DHTKD1, GLUD1, GSAP, LRP2BP, MTIF2, NEK3, NFRKB, PGC, PPP2CB, PURG, TMEM243, UNG, ZPR1

Column: 41522_2026_1129_MOESM2_ESM.xlsx-Table_S9-Table_S9_WGCNA_module_gene
Genes (75): ARID3C, BPI, BUB1B, CATSPER3, CCDC122, CCNB2, CDCA5, CDCA7, CDK1, CDT1, CKAP2L, DEPDC1, DKK2, DRC2, DTL, E2F1, E2F7, E2F8, FAM133A, FAM209B, FAT2, FMO2, GALR1, GIPR, GSC, IGF1, KANK4, KIF11, KIF15, KIF20A, KIF4A, LCA5, LGR5, LHFPL3, LMO3, LMX1B, MAP1LC3A, MASTL, MCM2, MCTP1, MROH2B, MTBP, MUC4, MYBL2, MYL10, NCAPG, NDC80, NEIL3, NMRK1, NR5A2, PADI2, PCDH11X, PCLAF, PGLYRP4, POLE, PRR11, RAB9B, RGS22, RNF112, SAMD5, SEPTIN3, SIDT1, SPC24, SPEF2, SYCP3, TCF19, TDRD12, TFEC, TICRR, TMEM225B, TTK, TYMS, UHRF1, ZGRF1, ZNF365

Column: 41522_2026_1129_MOESM2_ESM.xlsx-Table_S9-Unnamed_1
Genes (400): ABCA1, ABCB6, ACAT2, ACBD4, ACHE, ACOX3, ACSBG1, ACTN3, ADAM19, ADAMTSL5, ADGRF5, ADGRG1, ADH1C, ADRA2B, AFG2B, AGK, AGTR1, AHCYL2, AIMP2, AK1, AK3, AKIP1, ALDH1A2, ALDH5A1, ALPL, AMPD3, AMPH, ANGPTL7, ANKRD16, ANKRD33B, ANKRD34A, APC2, APLP1, AQP7, ARHGAP42, ARHGAP44, ARHGEF26, ARHGEF33, ARMC6, ARRDC2, ARRDC3, ASB12, ASB16, ASB9, ASNS, ATF7IP, ATP1A2, ATP1B1, ATP1B2, ATP5F1C, ATP6V1G2, ATXN10, AVIL, B3GALNT1, B9D1, BBS2, BDKRB2, BEX1, BLOC1S1, BLTP3A, BMP1, BMP8B, BNIP3, BPHL, BRCA1, BTBD2, CACNG1, CALM1, CAPZB, CASQ1, CAT, CAVIN4, CBR4, CCDC124, CCDC69, CCND3, CD320, CD59, CDC42EP4, CDK18, CDK4, CDKL2, CERS1, CERS6, CGNL1, CHTF18, CLCF1, CLDN1, CLPB, CNKSR2, CNTN1, COX7C, CPT2, CSKMT, CSRP3, CTC1, CTF1, CTIF, CTTNBP2NL, CYB5A, CYB5D2, DAGLB, DCXR, DENND2B, DHRS7, DNAJA4, DNAJB4, DNAJC6, DOP1B, DUSP6, DZANK1, EFNB2, EGLN3, ELAPOR2, ELMO2, ELP1, EMC8, ENHO, ENOX2, EPAS1, EPHA5, ERBB2, ETFDH, EXOC3, FAAH, FABP3, FAM13A, FAM167B, FBLIM1, FDX1, FHIP1B, FHL5, FHOD3, FKBP5, FLT1, FPGS, FUOM, FZD10, GADL1, GAL3ST3, GALNT15, GAPDH, GATAD2B, GATB, GCNT3, GDE1, GGA2, GNAO1, GPAT4, GPD1L, GPR137, GPR27, GPR4, GRB14, GTPBP2, H2BC15, H2BC5, HACL2, HDGFL2, HIVEP1, HSD11B1, HTATIP2, HTR1D, ICA1, IDH1, IFT140, IFT43, IGF2, IL1RAP, ITGB1BP2, ITGB8, ITIH4, ITPRIPL1, JAKMIP3, JPH2, KBTBD11, KCNA7, KCNIP2, KCNMB4, KIAA1191, KIAA1217, KIF13B, KLF13, KLF4, KLF9, KLHDC3, KLHL34, LDHA, LINGO1, LMCD1, LNX1, LPCAT3, LPL, LRP5, LRRFIP2, LRSAM1, LRTM1, LSMEM1, LSMEM2, LY96, MAMSTR, MAN1C1, MAP1A, MAP2K3, MAP2K6, MAST2, MCAT, MCRIP2, MED12L, MEGF9, METTL26, MFGE8, MGAM2, MICU2, MKRN2OS, MMAB, MPC2, MRPL23, MRPS10, MRPS11, MRPS30, MRPS34, MTCP1, MYL1, MYL11, MYOM3, NALF2, NCEH1, NDRG4, NEDD1, NEK8, NFE2, NFKBIA, NIPSNAP2, NMNAT2, NNT, NPRL3, NRSN1, NTF4, NTN1, NTN3, NUDT19, NUSAP1, OAZ2, OBSL1, OGFOD3, OXCT1, P2RX5, PANK1, PARP1, PATJ, PDE8A, PDGFC, PDHA1, PDHX, PDLIM1, PDLIM7, PDSS1, PEDS1, PELI1, PGAM2, PGK1, PHACTR1, PHF24, PHLDB3, PKD1, PKP2, PLA2G7, PLB1, PLCD4, PLEC, PM20D1, PNCK, PODXL, POR, PPDPF, PPP1R3B, PPTC7, PRKAG1, PROSER2, PRRG1, PRXL2A, PSMB10, PSMG3, PTOV1, PTPMT1, PTPN3, RAB3B, RASA4B, RASAL2, RBFOX1, RCAN2, RGS14, RGS8, RNPS1, RPLP0, RPP25, RPS2, RPS6KA2, RRAS, RUSF1, SARAF, SCN7A, SETD6, SGCA, SGCG, SH3BP5, SIRT4, SKA3, SLC12A4, SLC16A7, SLC1A3, SLC22A16, SLC25A13, SLC25A15, SLC25A19, SLC25A42, SLC29A4, SLC38A2, SLC41A1, SLC9A1, SLCO4A1, SMARCAL1, SMIM24, SMTN, SNX19, SOS1, SOX13, SOX5, SPATA24, SPECC1, SPRY4, SREBF1, SRRM3, SSH1, SSR1, SSR4, ST8SIA5, STEAP3, STON2, SUOX, SYTL4, TBC1D1, TCEAL1, TCP11L2, TECRL, TFDP1, TFEB, TGM1, TIMM44, TLCD1, TLN2, TLR9, TMCO4, TMEM120A, TMEM138, TMEM14A, TMEM204, TMEM243, TMEM52, TMEM63B, TMPPE, TNFAIP1, TNFSF13, TNNC2, TNNI2, TNNT3, TNS1, TPI1, TPM1, TRAF7, TSC22D3, UBXN2B, UQCRC2, UROD, USP13, VIPR1, VMO1, VPS35L, VPS41, VWA3B, VWA8, WDR37, WNK2, WNT4, WNT5B, XRCC1, YBX2, ZCCHC17, ZDHHC14, ZDHHC23, ZFPM2, ZFYVE28, ZNF366, ZNF385B, ZNF423, ZNF618, ZNF710, ZSWIM5, ZSWIM6

Column: 41522_2026_1129_MOESM2_ESM.xlsx-Table_S10-Table_S10_Construction_of_a_network_between_the_colonic_transcriptome_and_microbiome
Genes (25): ACAT2, AMBN, ANO5, APOD, BPIFB2, C16orf89, CES3, CLEC2B, CLEC7A, GABRD, GAL3ST2, GTSF1, GZMK, KRT80, PGAM2, PLCXD3, PLIN2, RFLNA, RUSF1, SAPCD2, SFTPD, SIM2, SMPDL3A, STRA8, SUGCT
